Paper: PMC12356406
Source: Rummagene, which extracts columns of genes from supplementary tables. Genes are given as human symbols even where the study used another organism, and not in the table's order.

Column: mmc1.pdf-4-Gene
Genes (11): NPRL3, ATG2B, LHFPL2, SMC6, TBC1D5, DNAJC4, CSNK1G3, VPS8, ANKRD10, SMG7, CLDND1
